Gene lists read by software from the paper's tables and supplementary files (Rummagene). Names were converted to human gene symbols, whatever the organism studied; row order is not kept.

Genes (9): DDC, DRD1, DRD2, DRD3, DRD4, DRD5, SLC18A2, SLC6A3, TH
Column: 1742-2094-9-203.nxml--Primer
Caption: Specific dopaminergic and housekeeping genes were amplified from cDNA by quantitative PCR (qPCR) from **1**  Primers used for qRT-PCRβ-actinDRD1DRD2DRD3DRD4DRD5THAADCVMAT2DAT

Paper: PMC3488577
